Source: Rummagene, which extracts columns of genes from supplementary tables. Genes are given as human symbols even where the study used another organism, and not in the table's order.

Genes (8): GHSR IGF2 IGFBP2 IGFBP7 LCORL NCAPG PLAG1 ZFAT
Column: 12862_2023_2171_MOESM1_ESM.docx-0-Gene
Caption: mammals, such as Artiodactyla, Carnivora, Primate, Cingulata, and Chiroptera (Additional file 1: Supplementary Figures **S1**)  Supplementary Material 1: Additional file 1: Table S1: Species used in this study and the respective accession numbers from NCBI; Figure S1: Maximum likelihood tree generated by IQ − TREE constructed from the promoter region of the EGF gene. Numbers under nodes represent bootstrap support; Figure S2: Maximum likelihood tree generated by IQ − TREE constructed from the promoter region of the GHSR gene. Numbers under nodes represent bootstrap support; Figure S3: Maximum likelihood tree generated by IQ − TREE constructed from the promoter region of the IGF2 gene. Numbers under nodes represent bootstrap support; Figure S4: Maximum likelihood tree generated by IQ − TREE constructed from the promoter region of the IGFBP2 gene. Numbers under nodes represent bootstrap support; Figure S5: Maximum likelihood tree generated by IQ − TREE constructed from the promoter region of the IGFBP7 gene. Numbers under nodes represent bootstrap support; Figure S6: Maximum likelihood tree generated by IQ − TREE constructed from the promoter region of the LCORL gene. Numbers under nodes represent bootstrap support; Figure S7: Maximum likelihood tree generated by IQ − TREE constructed from the promoter region of the PLAG1 gene. Numbers under nodes represent bootstrap support; Figure S8: Maximum likelihood tree generated by IQ − TREE constructed from the promoter region of the ZFAT gene. Numbers under nodes represent bootstrap support; Figure S9: Enrichment pattern for the GHSR promoter implemented in the Ciiider program. The result shows transcription factors in bars. Mammals are cetaceans, artiodactyls, carnivores, primates, bats, and cingulates; Figure S10: Enrichment pattern for the IGF2 promoter implemented in the Ciiider program. The result shows transcription factors in bars. Mammals are cetaceans, artiodactyls, carnivores, primates, bats, and cingulates; Figure S11: Enrichment pattern for the IGFBP2 promoter implemented in the Ciiider program. The result shows transcription factors in bars. Mammals are cetaceans, artiodactyls, carnivores, primates, bats, and cingulates; Figure S12: Enrichment pattern for the LCORL promoter implemented in the Ciiider program. The result shows transcription factors in bars. Mammals are cetaceans, artiodactyls, carnivores, primates, bats, and cingulates; Figure S13: Enrichment pattern for the PLAG1 promoter implemented in the Ciiider program. The result shows transcription factors in bars. Mammals are cetaceans, artiodactyls, carnivores, primates, bats, and cingulates; Figure S14: Enrichment pattern for the ZFAT promoter implemented in the Ciiider program. The result shows transcription factors in bars. Mammals are cetaceans, artiodactyls, carnivores, primates, bats, and cingulates

Genes (5): EGF GHSR LCORL NCAPG PLAG1
Column: 12862_2023_Article_2171.nxml--Gene
Caption: evolution in the promoters of gigantic cetaceans, as evidenced by negative scores in the IGF**2**  Conservation or acceleration in promoter sequences of the nine genes studied in this work, estimated based on the likelihood ratio test of phyloP for the subtree comparing an alternative model (alt_subscale) with a free scale parameter (alt_scale) within the given REV substitution model (null_scale). Positive scores indicate evolutionary conservation, and negative scores denote evolutionary acceleration, as observed in the IGF2, IGFBP2, IGFBP7, and ZFAT promotersEGFGHSRIGF2IGFBP2IGFBP7LCORLNCAPGPLAG1ZFAT

Paper: PMC10594719
